Source: Rummagene, which extracts columns of genes from supplementary tables. Genes are given as human symbols even where the study used another organism, and not in the table's order.

Genes (26): HRAS, ALK, MAP2K1, APC, PIK3CA, MAP3K1, KRAS, ROS1, KIT, BRCA1, CDK4, DDR2, BRCA2, BRAF, ERBB3, CTNNB1, RET, TP53, NF1, STK11, AKT1, KEAP1, MET, NRAS, ERBB2, EGFR
Column: 41598_2024_66062_MOESM1_ESM.xlsx-ST9_-_Driver_classification-Supplementary_Table_9_Categorization_of_clinical_driver_mutations_with_respect_to_smoking_status

Paper: PMC11339421
